Paper: PMC9489773 (part 2 of 2)
Gene lists read by software from the paper's tables and supplementary files (Rummagene). Names were converted to human gene symbols, whatever the organism studied; row order is not kept.

Column: 41421_2022_459_MOESM19_ESM.xlsx-Sheet1-Unnamed_54
Caption: reflected common expression programs that varied within multiple samples (Fig. 4a and Supplementary Table **S9**)  Supplemental Tab S9
Genes (56): ATM RPS21 CALM1 ANGPTL4 RPL18 TIMP1 UBE2D3 SRP14 EGR1 PPP1R12B ZFAND5 GTF2I HEXA EIF3H RBX1 MGST3 RAPH1 PPP1R14B POLE4 PPP1R15B DEPP1 RIPK4 MCL1 PLAGL1 ACTB PRELID1 FUCA2 SERPINE2 SOX9 GOLGA4 PSME2 P4HB B2M SOD1 MTDH FN1 TMSB4X NR4A2 MAF TMEM219 TMEM208 CD24 TGOLN2 RPS25 PKIG ANXA2 MZT2B FAM133B ASH1L AFDN ATP5PD DSTN RPL41 RPL3 RPL36A TUBB

Column: 41421_2022_459_MOESM19_ESM.xlsx-Sheet1-Unnamed_55
Caption: reflected common expression programs that varied within multiple samples (Fig. 4a and Supplementary Table **S9**)  Supplemental Tab S9
Genes (54): SLC35A2 IER3 CRYAB RPS27L GOLGB1 MTPN SF3B1 CHCHD10 ATP6V0E1 CHID1 LSM5 ARPC2 OPTN SLC25A5 HNRNPR C11orf58 GTF2H5 GALNT3 BTG1 RPS24 S100A10 GPATCH8 CXCL1 RPS12 TSC22D2 EIF4EBP1 B2M PLK2 HMOX1 DUSP6 NUCB1 RBM39 BCL2L1 PCNA PGAM1 NR4A1 CLTA COX6C SKA2 MT2A PSAP PEBP1 SERPINH1 HACD3 MICOS10 MPC2 MSRB2 CDK5RAP3 CLIP1 RPS28 RPS17 RND3 HSPB1 ID3

Column: 41421_2022_459_MOESM19_ESM.xlsx-Sheet1-Unnamed_56
Caption: reflected common expression programs that varied within multiple samples (Fig. 4a and Supplementary Table **S9**)  Supplemental Tab S9
Genes (56): VPS13C TMA7 PSMB1 HMGN1 RAD51C SOD2 UQCRFS1 CD99 MAP1B TSPO CXCL1 MDM2 NEDD8 CTSD PSMA7 AKAP9 OGT RIC3 RPL31 RPL39 ADIRF ATP5PF RPN1 YPEL2 TNFRSF1A CTSB DYNC2I1 H3-3A EIF3H GUSB MT2A RPL38 SRSF7 RPL28 BTG1 CARHSP1 SLC39A7 S100B FOSB KLF9 COX6A1 ATP5MF NDUFB11 SELENOM CD9 UAP1 NDFIP1 TMBIM4 NACA RAD21 HOPX AMD1 NDUFA3 EFR3A TCF7 KDM5B

Column: 41421_2022_459_MOESM19_ESM.xlsx-Sheet1-Unnamed_57
Caption: reflected common expression programs that varied within multiple samples (Fig. 4a and Supplementary Table **S9**)  Supplemental Tab S9
Genes (56): SSR4 FKBP5 RPL23A ENPP2 GPX4 CFL1 HSPA9 TUBB2A EFEMP1 NFKBIA RPN2 OGA PEBP1 NAP1L1 RACK1 HNRNPA3 ARPC2 COL9A1 COX6B1 PSMA4 PTGES3 MRPL20 RPS15 SRSF10 RHOA H2AZ2 YWHAQ HERPUD1 RPL38 DNAAF9 ANGPTL4 ZFAND5 HTATSF1 CYCS PLAAT4 AK1 RABAC1 PIM3 TNS3 EIF3E CSRNP1 CAVIN3 PXDC1 TBXT EMP3 SAT1 IER3 VMP1 BAG3 RPS9 CLU MT1X SLC25A6 ATP5MG AHI1 CD151

Column: 41421_2022_459_MOESM19_ESM.xlsx-Sheet1-Unnamed_58
Caption: reflected common expression programs that varied within multiple samples (Fig. 4a and Supplementary Table **S9**)  Supplemental Tab S9
Genes (57): CHD9 HNRNPA1 GLRX5 IER5 EEF2 DNAJA1 SEC11C TMEM248 LIMCH1 PRDX6 FAM133B CAPG SLC25A5 CHPF TMEM14B MCUB ELOC RPL9 PDIA6 ZMYND8 ATP6V0A1 CAVIN1 CD44 DYNC2I1 GPNMB PPIA SFPQ HNRNPU DDX5 NXT1 CAVIN3 CD24 LDHB TMBIM4 VAMP8 PDLIM1 RPS20 VPS13C CAV1 TOP1 CLK1 SRSF3 CAV2 S100A6 RPL35 RPL8 CCN1 RPL13A NHERF2 IER3 GRN COX6B1 RAC1 COX20 TMSB10 DUSP6 CALD1

Column: 41421_2022_459_MOESM19_ESM.xlsx-Sheet1-Unnamed_59
Caption: reflected common expression programs that varied within multiple samples (Fig. 4a and Supplementary Table **S9**)  Supplemental Tab S9
Genes (55): S100A11 PIGP VKORC1 RPL36 TMED10 LGALS1 EIF4H MYC SERPINH1 WWP2 CALR CTSL CDKN2A EIF3M SH3BGRL3 SELENOM RPL13A RPS20 BTG2 TSC22D3 DST CD151 TRIL IER5 RPL3 COX7A2L LGALS3 LAMP2 HINT1 UBN2 PIM1 LYST ZFP36L2 KIF5B IFITM2 RACK1 COBLL1 ATP5MG PAPSS2 NOP10 GNAS ITGA3 RPL8 TIMP1 CALM2 FABP5 LMNA HMGN1 SGK1 YWHAQ CHST3 HNRNPA2B1 RNMT HSPB1 ABL2

Column: 41421_2022_459_MOESM19_ESM.xlsx-Sheet1-Unnamed_60
Caption: reflected common expression programs that varied within multiple samples (Fig. 4a and Supplementary Table **S9**)  Supplemental Tab S9
Genes (57): DHRSX NAP1L1 ARPC3 PLBD1 PCBP2 JUND MGLL TXN CCN2 TRA2A XAF1 TMSB4X CSRNP1 APP OAZ1 GTF2I SERTAD1 SON ITGB5 SGK1 POLE4 PSMA7 RPL39 S100A13 ATP6V1B2 UQCRQ GPNMB WEE1 RAB4A PDXK VEGFB GUSB RPL27A CKLF SLC25A5 BAZ2B SFPQ S100A16 PPP1CC SOX4 ATRX ZNF638 RPL6 RPL41 HDLBP PAPSS2 RPL21 TM4SF1 OST4 HLA-DQA1 XBP1 RPL36A SAE1 YBX1 RABAC1 MAP3K8 TPI1

Column: 41421_2022_459_MOESM19_ESM.xlsx-Sheet1-Unnamed_61
Caption: reflected common expression programs that varied within multiple samples (Fig. 4a and Supplementary Table **S9**)  Supplemental Tab S9
Genes (57): MICOS10 DEPP1 RPL23A ASH1L SMC6 SRPRB CNIH4 ANXA5 COX6C RPL6 APOE TMEM106C TARBP1 CHMP2A CD59 BRI3 RPL41 GYG1 HACD3 MYL6 GAS1 TMSB4X LAMTOR5 ATXN2 YIF1A CXXC5 APLP2 NR4A2 TMEM179B PKM MIDN TSC22D2 SRRM1 RNF115 UBC CSPG4 CNPY2 ISCU HMGB1 TNRC6A RPL18 NME1 TAGLN RPL27A ENO1 PDLIM1 RPS13 REEP5 KDELR1 POLR2F SAT1 SLC38A2 TFAP2A RPL18A SAE1 CAVIN3 UPP1

Column: 41421_2022_459_MOESM19_ESM.xlsx-Sheet1-Unnamed_62
Caption: reflected common expression programs that varied within multiple samples (Fig. 4a and Supplementary Table **S9**)  Supplemental Tab S9
Genes (55): RIPK4 MCL1 ATP5IF1 ATP6V1B2 SMDT1 IL13RA1 NUCKS1 CDC42EP3 H2AC6 PNRC1 SBDS RPS26 PRDX5 BEX3 REV3L RPLP0 SNRNP70 BSG GTF2A2 DHRS7 DBI MYL9 SRGN BTG1 BAZ2B HNRNPA2B1 MT2A HNRNPU TNRC6A MCOLN3 ATP6V0B PPM1G ESYT2 TXNDC17 CLTB SLC20A1 TPT1 TPM1 NME4 RPS16 GABARAPL1 FBXO22 NDUFB10 MZT2B ODC1 TSPAN4 CITED4 RPS24 RPS27 POMP RPS17 ACADVL EMC7 PSMB3 EGR1

Column: 41421_2022_459_MOESM19_ESM.xlsx-Sheet1-Unnamed_63
Caption: reflected common expression programs that varied within multiple samples (Fig. 4a and Supplementary Table **S9**)  Supplemental Tab S9
Genes (54): BTG2 RND3 SHC1 MRPS21 AMOTL2 DYNC2I1 RANBP1 ZFP36L2 HNRNPA1 SPCS2 GUK1 STRAP RPL37 UBC RHEB NBL1 SF3B1 SNF8 RPLP1 ANXA1 CALM3 MAP4 H3-3B ARPC1B TRMT9B COX17 LAMTOR2 RACK1 RPS19 NDUFS6 SNRPD3 RBM25 CRYAB COL1A1 GLUL RPS9 MT1E CEBPB SORBS2 HERPUD1 BGN CLK1 COPZ2 IER5 MESD SSR2 CD320 CD164 OSTC SCOC STOM UQCC2 MAFF APP

Column: 41421_2022_459_MOESM19_ESM.xlsx-Sheet1-Unnamed_64
Caption: reflected common expression programs that varied within multiple samples (Fig. 4a and Supplementary Table **S9**)  Supplemental Tab S9
Genes (58): UBALD2 PXDC1 JMJD1C LRPAP1 HES1 MT2A CLEC18A NDUFB8 CCN2 ITGA3 UCHL1 SLFN13 PIM3 RANBP1 TGIF1 TYMP RPLP1 PSMA2 HMGB1 KLF10 PRSS23 NUCKS1 MELTF MORF4L1 TMF1 SEM1 RPL22 HLA-E SUB1 MCOLN3 CD151 CIAO2B RSRC2 ENO1 LGALS3 SVIP S100A11 PKM RPL23 NUCB2 CSNK1E EPB41L2 RNF181 RPS5 VAMP8 HMOX1 ARL5B SRSF5 CDKN1A ANXA5 EEF1A1 RPS9 ARL1 RPS28 GOLGB1 SLPI IGFBP2 TMSB10

Column: 41421_2022_459_MOESM19_ESM.xlsx-Sheet1-Unnamed_65
Caption: reflected common expression programs that varied within multiple samples (Fig. 4a and Supplementary Table **S9**)  Supplemental Tab S9
Genes (55): CD99 CCDC47 TUBB ABHD5 PPDPF DDX5 LSM3 HNMT MT2A SOX4 ICAM1 COL2A1 ASPH SF1 NDUFA12 PCNX4 COX8A FAM114A1 NDUFA2 CEBPB ELL2 CANX TXNDC17 PARP1 HMOX1 ADIRF SELENOS HAPLN1 ROMO1 RER1 NDUFA6 MDM4 OS9 BCAP31 CTSC RPS19 MGST3 BSG RPL3 MIDN EPB41L2 PPP1R15A AP2S1 NDUFA1 EEF1A1 ZBTB20 CALD1 EIF4A3 SOD2 KIF5B PSMA7 RPLP0 PRP4K RPL15 TMA7

Column: 41421_2022_459_MOESM19_ESM.xlsx-Sheet1-Unnamed_66
Caption: reflected common expression programs that varied within multiple samples (Fig. 4a and Supplementary Table **S9**)  Supplemental Tab S9
Genes (58): PFDN5 REEP3 NACA TAF1D CXCL1 EFNA1 CLIP1 IFITM2 DDX18 RNF213 HNRNPA2B1 KLHL21 ANXA1 PLP2 LMAN2 ATP5MC3 MT2A CD109 RPL36 RPS21 STAT3 NUCKS1 CHCHD2 ADIRF LMNA TUT4 TMEM106C H3-3B CALU CCN1 HNRNPM SSR3 PTPRN2 ATP5PD ZFP36L1 C3 ITSN2 FAU SCN1B SUMO3 ATP6V0E1 VAMP5 FAM20C RPS12 BLVRB CDKN2C PRDX5 CSTB TMA7 SGK1 VPS13C SNRPD2 ASAH1 COL1A2 VAMP8 PCYOX1 TSC22D3 CREB3L2

Column: 41421_2022_459_MOESM19_ESM.xlsx-Sheet1-Unnamed_67
Caption: reflected common expression programs that varied within multiple samples (Fig. 4a and Supplementary Table **S9**)  Supplemental Tab S9
Genes (55): PLD3 RPL41 CALD1 NCAM1 SRSF11 CLTC SDC2 SPCS1 NOP53 MXRA7 USP34 HLA-B CYBRD1 PLAUR POLR2I PHLDA3 DPY30 RBM3 SRP9 NINJ1 CD9 SLC26A2 TUBB4B RPL22 CAVIN1 BRD9 TSPYL2 ITGA10 SERTAD3 PPP1R14B H3-3B RPS16 ARHGDIA RPL37A ILF2 GSTP1 EIF4A1 CHCHD2 UBE2S SERPINE2 YWHAH MSI2 TMEM219 RHOQ BRI3 TMSB4X CHST12 SOCS1 MFGE8 SRSF2 EIF4H LSM5 S100A10 RHOA DNAJC1

Column: 41421_2022_459_MOESM19_ESM.xlsx-Sheet1-Unnamed_68
Caption: reflected common expression programs that varied within multiple samples (Fig. 4a and Supplementary Table **S9**)  Supplemental Tab S9
Genes (52): TXNIP MYL12B TM4SF1 GADD45B PRDX4 TMEM205 ATP6V0E1 TMEM70 NDUFA13 DUSP5 COX8A RANBP1 SLC38A2 DYNLL1 ZFP36L2 CTSA HNRNPA3 SNRPC LTBR ATRAID KLF10 LCN2 NDUFS5 SUB1 TSC22D4 TPM3 PLAUR RPL37 EIF4G1 SRSF7 RPL36 RPL35 GTF2I ANK3 MACF1 DNAJC8 RBX1 WWP2 COX17 SARAF PEBP1 PARK7 MGST3 DDR2 RPSA P3H4 NCAM1 ATP6V1G1 EZR TSC22D1 RPL23 RPL24

Column: 41421_2022_459_MOESM19_ESM.xlsx-Sheet1-Unnamed_69
Caption: reflected common expression programs that varied within multiple samples (Fig. 4a and Supplementary Table **S9**)  Supplemental Tab S9
Genes (57): CITED2 RPS29 RBM8A NR1D1 NOP10 TIMP2 SAMD4B SNRPD1 TUT4 ATP5MF ATP6V0B BAZ1B HSP90B1 TAF1D TMED10 FTL EHD1 CSTB MZT2B CLK1 AMD1 DHRS3 CREG1 CKAP4 CD44 HSPE1 KMT2E SF3B6 HLA-DQB1 STAT3 PHLDA3 AKAP12 PRDX1 ADIRF TCEAL4 RPS17 DDX5 PSME2 ATOX1 PRRC2C MT1M ATP5MC2 ADI1 CNPY2 FLNA FRMD4B RPL39 CCN1 RPS21 UQCR11 RPLP2 NME3 DRAP1 PHLDB2 CHD9 ACTL6A RAB5IF

Column: 41421_2022_459_MOESM19_ESM.xlsx-Sheet1-Unnamed_70
Caption: reflected common expression programs that varied within multiple samples (Fig. 4a and Supplementary Table **S9**)  Supplemental Tab S9
Genes (56): POLD2 SREK1 KLF9 YIPF4 HDGF HMGB1 EGR1 COL6A1 YWHAB SNRPF DDX3X CCND1 COPS6 PLIN3 ZNF791 FAM3C RPS27 ADGRD1 ANP32B H3-3A SIVA1 CFL1 SYNE1 CST3 POLR2L ZNHIT1 RPL28 P4HB MESD DDIT4 TRIM56 AHNAK TAF1D RHOC SNRPD3 RPL41 ATP6V0B ID2 ATP6AP2 RPLP1 PSMB6 MGLL MYDGF KMT2C RPL35 JUND COX4I1 CDV3 MT1M IFT20 YBX3 SEPTIN7 CFH CD63 NAA38 RPLP2

Column: 41421_2022_459_MOESM19_ESM.xlsx-Sheet1-Unnamed_71
Caption: reflected common expression programs that varied within multiple samples (Fig. 4a and Supplementary Table **S9**)  Supplemental Tab S9
Genes (57): RPS15 BEX3 ATP5F1B S100A6 CSRNP1 SRSF11 TUBA1B LAPTM4A ANXA3 FOSL2 PER1 GHITM RPS29 HDGF CXCL1 UBL5 CDK13 RPS11 ATP5ME MZT2B GLS COMMD4 APLP2 TMBIM4 PPP1R14B TRIM44 GALNT3 CCDC14 ELOB IFRD1 STAT3 ORMDL2 COXFA4L2 H1-10 RPL22 NICOL1 AHNAK2 TMEM147 MARCKS RNASEH2C UXS1 DDX17 RPS27 PABPN1 CYCS DDIT4 RPS24 KRT19 PSMD8 RNF181 IGFBP2 SRSF10 IGFBP7 AKR1B1 BRI3 RUVBL2 MTDH

Column: 41421_2022_459_MOESM19_ESM.xlsx-Sheet1-Unnamed_72
Caption: reflected common expression programs that varied within multiple samples (Fig. 4a and Supplementary Table **S9**)  Supplemental Tab S9
Genes (57): SSR4 CNPY2 PILRB INTS6 ZBTB10 RPS11 RBM33 S100A16 EEF1B2 FAM174C CSRNP1 PRKAR1A HNRNPDL DMAC1 MAT2A CYCS PRP4K TGFA PRSS23 CIB1 COX7C HIF1A EEF2 RBM3 UQCR11 DDX3X SCCPDH RPL36 COX14 GFUS EHD4 EIF2AK1 PTMS CTSZ PSAP BRD2 HEBP2 CTSD ZNF331 RPS15 TM4SF1 ITPRIPL2 CYBA BCAP31 FAM133B LY6E HM13 GAS1 ATP5F1E YWHAH PDIA6 COPS9 SERPINH1 PPP2CA BNIP3L FBLN1 MYL6

Column: 41421_2022_459_MOESM19_ESM.xlsx-Sheet1-Unnamed_73
Caption: reflected common expression programs that varied within multiple samples (Fig. 4a and Supplementary Table **S9**)  Supplemental Tab S9
Genes (58): XBP1 LAMTOR4 VAMP8 NUP205 ATRAID HLA-E CPQ GTF2I ANGPTL2 RGS1 FXYD5 DNAJB4 TBXT SF1 RPS16 CD46 MRPL40 NKTR HNRNPH1 MARCKS ZC3HAV1 CHID1 RPL38 ZNF106 DDAH2 PFDN2 EPHX1 TPM4 TGOLN2 VAMP5 EI24 HAPSTR1 RPS27 ALYREF ASPH ARRDC3 CCNT2 TIMM10 RPS29 MT1A LAMTOR2 NSA2 SEC31A KRT8 TBCB NDUFAF8 THY1 MGST1 TUBB4B RAB3B MIDN CD109 PNRC1 AP2B1 DRAP1 BOLA3 FAU BZW1

Column: 41421_2022_459_MOESM19_ESM.xlsx-Sheet1-Unnamed_74
Caption: reflected common expression programs that varied within multiple samples (Fig. 4a and Supplementary Table **S9**)  Supplemental Tab S9
Genes (55): VDAC3 REXO2 TMEM163 RAMP1 MGLL TOB1 REX1BD HSP90AA1 BZW1 PLAC9 ECRG4 VMP1 SLC25A37 SRSF10 SLC2A1 SARAF ZC3H12A PSMB6 LRPAP1 ITPKC CYSTM1 REL C19orf53 ANAPC11 RRAD RPL17 NDUFB4 EMP1 DBI PSAP IRF2BP2 CD164 RACK1 RPL4 RPS27L NFASC ARL4A RPL27 YIF1A WWP2 CAVIN3 TSTD1 NDUFB8 AP2S1 PLK2 TSPYL1 SOD1 GPATCH8 ZRANB2 PKM GTF3C6 SLIRP IQGAP1 CA3 RPL38

Column: 41421_2022_459_MOESM19_ESM.xlsx-Sheet1-Unnamed_75
Caption: reflected common expression programs that varied within multiple samples (Fig. 4a and Supplementary Table **S9**)  Supplemental Tab S9
Genes (57): RORA UCHL1 LDLR NPC2 IRAK1 BEX2 C1orf122 RPL27 RPS28 HSPE1 ID4 CCT8 BUB3 CIB1 TRA2B TNK2 RNF181 TMEM14C PCM1 UNC50 YBX3 MT1G NDUFS8 IFITM2 CCN1 LSM8 GSTO1 RPN1 TMEM123 TALDO1 ST13 BZW1 SELENOW PSMA4 GTF2A2 ATP5MG HINT1 RPS29 DRAP1 CPLANE1 SH3BGRL3 IQGAP1 KPNB1 PSAP RPS15 EPHX1 RSL1D1 HEXB CAPG DUSP1 GNAQ CTSB CEBPD RPL35 LRRFIP1 MAP1LC3B MID1IP1

Column: 41421_2022_459_MOESM19_ESM.xlsx-Sheet1-Unnamed_76
Caption: reflected common expression programs that varied within multiple samples (Fig. 4a and Supplementary Table **S9**)  Supplemental Tab S9
Genes (57): CCL3 CKLF NDFIP1 ANKRD28 SFPQ MRGPRX3 GLIPR1 GTF3A ZBTB20 NIPBL TPT1 SVIL APLP2 BPTF PER1 TIPARP VMP1 ARL6IP4 DDX5 UQCR11 KANK1 RPL27 SH3BGRL3 YBX3 VMO1 RTF2 NUP153 RPS4Y1 PKM SKP1 ANAPC11 MT1A COXFA4 ARPC1B KDELR2 RPL4 RPL28 IFI27L2 OCIAD1 COMMD4 ZCCHC17 CTSZ PCF11 BAG3 C19orf33 COX6B1 RPL3 RCN3 ADH5 RPS27L SERPINB3 EGFLAM AP2M1 RNASET2 HSPA8 NRIP1 CLK1

Column: 41421_2022_459_MOESM19_ESM.xlsx-Sheet1-Unnamed_77
Caption: reflected common expression programs that varied within multiple samples (Fig. 4a and Supplementary Table **S9**)  Supplemental Tab S9
Genes (58): ETV1 WSB1 TPI1 CAPNS1 CALD1 MAP4 SIRAL2 NOP53 U2SURP SPAG9 SCRG1 ELOB RPL18A PRELID1 S100A4 RPL4 CNN3 ATP5MJ BANF1 MMP19 PLA2R1 EEF1A1 RPL27 CACYBP CTSD SLC2A3 PSMA7 TRAPPC1 ACTN1 CXCL1 ATP5MC3 BLOC1S2 VCL SERTAD1 MDFI LMAN2 UBE2Q2 GRN PNN BAZ2B GAS1 RSRP1 MT1E FKBP11 YWHAQ TAGLN2 SPCS1 BTG1 FAU RPS28 CD151 HNRNPA1 LENG8 KLF6 UQCRH COX6C CTSA H2AX

Column: 41421_2022_459_MOESM19_ESM.xlsx-Sheet1-Unnamed_78
Caption: reflected common expression programs that varied within multiple samples (Fig. 4a and Supplementary Table **S9**)  Supplemental Tab S9
Genes (53): APMAP NAP1L1 ETS2 RPS17 NDUFC1 YBX3 SNRPN TIPARP TM4SF1 CAVIN3 MPHOSPH10 TPM4 FKBP10 RPL31 EIF4A3 UFC1 TBL2 RPS24 H4C3 PDIA3 EEF1D RRAD LSM4 TMEM70 SRPRB NEDD8 RPL27A NAGK EMP1 IRS2 RGS2 SRGN VAMP8 SKP1 ITGAE STAT3 RBM33 ASAH1 CSKMT CALM2 SRSF7 CNIH4 NDUFS5 SUN1 MFGE8 ILF3 LSM5 RSL24D1 S100A1 C19orf53 PSMB7 BOD1L1 MOCS2

Column: 41421_2022_459_MOESM19_ESM.xlsx-Sheet1-Unnamed_79
Caption: reflected common expression programs that varied within multiple samples (Fig. 4a and Supplementary Table **S9**)  Supplemental Tab S9
Genes (58): HNRNPAB YME1L1 PSAP CAVIN3 RHEB LRP1 SEC61B CCNL1 NPC2 NDUFB4 HNRNPA1 ENO1 CUTA TUBB2A PSMA7 FIS1 RHOC TPD52L1 PIEZO1 CFLAR SEPTIN7 CACYBP PLAC9 ITGAV PFDN5 SELENOP SBDS FNDC4 CD59 SERINC1 RGS10 P3H3 ROMO1 OCIAD1 PYGB TPM1 POGZ REEP5 TMSB10 CITED4 LDHA CDC37 ARID4B AURKAIP1 MIF CHLSN ACSL3 PCNX4 PNPLA8 SSR4 RPL27 CHD4 RACK1 TOMM7 HNRNPU COX7B TRIM56 CHD9

Column: 41421_2022_459_MOESM19_ESM.xlsx-Sheet1-Unnamed_80
Caption: reflected common expression programs that varied within multiple samples (Fig. 4a and Supplementary Table **S9**)  Supplemental Tab S9
Genes (56): TMBIM6 ALYREF MTCH1 GDF15 POMP HSPB1 CD109 JMJD1C ITGA3 H2AJ AFF4 SNRPB RPL39 TAP1 PPP1R15B PKIG ATP5MF RAB5IF MYC PSMC1 RHOT2 ARPC3 FLRT2 PPFIBP1 ZFAND5 ITM2B PHLDB2 PGAM1 PPCS ATRAID UACA TOB1 EIF5A PLAC9 PSMC5 PNKD RPLP0 RHOQ RPL36A CLSTN1 TM4SF1 PLAAT4 KMT2E NDUFB4 SLC25A3 BTG1 ATP5ME TPM2 HNRNPAB PFDN5 CYB5R1 PCSK7 BOLA3 TOMM7 PCSK2 RPS26

Column: 41421_2022_459_MOESM19_ESM.xlsx-Sheet1-Unnamed_81
Caption: reflected common expression programs that varied within multiple samples (Fig. 4a and Supplementary Table **S9**)  Supplemental Tab S9
Genes (54): COL8A1 RPLP1 PGAM1 SNU13 CCDC80 RPSA PLIN2 SQSTM1 SDC4 RAB32 SLC4A11 PPP1R14B TMEM59 IGBP1 LGALS3BP DRAP1 COX6C SMG1 P4HB SUPT16H SNRPN LUC7L2 NOP53 SLC25A5 FNDC3B ETV1 MYDGF ERRFI1 CHMP2A RCN2 EFNA1 MYL6 SEC61A1 PEBP1 RPS19BP1 ROMO1 NDUFS5 HMGB2 SDCBP BANF1 RPL27 NKTR COX6B1 NAMPT APLP2 CD59 TXNL1 TPM3 DNAJB1 CANX MT1E EEF1D BBLN KMT2C

Column: 41421_2022_459_MOESM19_ESM.xlsx-Sheet1-Unnamed_82
Caption: reflected common expression programs that varied within multiple samples (Fig. 4a and Supplementary Table **S9**)  Supplemental Tab S9
Genes (58): SRSF3 BTG2 ITGAE P4HB VKORC1 NUPR1 CCDC107 RCN1 RPS17 TOMM7 WWP2 CSAD SELENOW COX7B NDUFV3 RPS15 SAT1 SUB1 CD63 ATP5F1C SEC22B ITM2A HIPK1 TUBB2B EIF3E FSTL1 BAX TRA2A TIMP3 NOP53 ZNF217 NFKBIA CALR BCL3 ATF3 H3-3B PPP1CC TTC3 UFD1 HSPD1 SDC2 CAPG CCT5 SPINT2 PDLIM2 TAGLN2 MT1X PRDX1 GPATCH8 SCD FOSL2 NPM1 CHCHD5 TMSB4X MALSU1 BAD DMTF1 PLAAT3

Column: 41421_2022_459_MOESM19_ESM.xlsx-Sheet1-Unnamed_83
Caption: reflected common expression programs that varied within multiple samples (Fig. 4a and Supplementary Table **S9**)  Supplemental Tab S9
Genes (55): PRDX1 HINT1 EIF4E NASP ZCRB1 NDUFB5 CTSS IGFBP6 LSM3 GLS ARL6IP5 SPEN LAMC1 TMBIM6 DPP7 DYNLT1 GABARAPL1 PCNP AAMDC ATP5MK MEF2D KMT2C PTMA SERPINE2 MYADM EXOC1 GIGYF1 PARK7 RUFY3 PRELID1 RPS24 RPL36 SNRPD2 MYDGF SRSF2 AP1S1 TUBB CLK1 SNCG MICOS13 HNRNPA3 P4HA1 MRPL51 PIM1 EIF3H RPSA YBX3 ISCU TMEM50A HERPUD1 DDAH2 GTF3A RHOA MCFD2 MMP19

Column: 41421_2022_459_MOESM19_ESM.xlsx-Sheet1-Unnamed_84
Caption: reflected common expression programs that varied within multiple samples (Fig. 4a and Supplementary Table **S9**)  Supplemental Tab S9
Genes (56): CCN1 RRAS ATP5IF1 MTCH1 MRPS21 HNRNPC POLR2K PELI1 ARL6IP5 RPLP1 CCDC14 CDKN1A MRPL20 NDUFAF8 MT2A VDAC1 GSTP1 CALR NUDT4 TMEM165 SPINT2 SNRPG EDF1 DDIT3 S100A16 DDR1 PPP1R15B TMA7 COX7C RPL4 RAD21 LRRFIP1 MON2 PTCD3 UQCR10 CDK13 ING2 TMEM14B GPRC5C HNRNPU DRAP1 ZMYND8 IL18 YWHAZ BTF3 RER1 TAPBP TRA2B BOLA3 RPLP2 ELOB VIM GOLM2 LAMTOR4 CD47 TTC3

Column: 41421_2022_459_MOESM19_ESM.xlsx-Sheet1-Unnamed_85
Caption: reflected common expression programs that varied within multiple samples (Fig. 4a and Supplementary Table **S9**)  Supplemental Tab S9
Genes (55): KRT18 MICALL2 RPSA CMYA5 CHMP2A ARL6IP5 ATP5PO PDLIM4 KRT13 COA4 DDX5 ZNF292 TXNDC17 SRPRA CHD9 JTB SWI5 HNRNPK SSR2 DEK DYNLL1 ATP1A1 RPS11 EIF3E PER1 GOLIM4 HINT1 GATAD1 ZNF655 SLC44A1 MAGED2 NXF1 PTP4A2 ACADVL ACTG1 RPLP2 ERP44 COX7A2 VPS29 PLOD3 SYNE1 KRTCAP2 MZT2A EMP2 CXXC5 PLAAT3 EIF1 NDUFA1 CDC42EP4 PNRC1 SRSF3 SOD1 SLC2A1 CLIC1 SMYD2

Column: 41421_2022_459_MOESM19_ESM.xlsx-Sheet1-Unnamed_86
Caption: reflected common expression programs that varied within multiple samples (Fig. 4a and Supplementary Table **S9**)  Supplemental Tab S9
Genes (56): SSR3 PSMD2 PKM EIF3E P3H3 DDX3X PSMD8 PNRC1 BDP1 DDX46 YWHAZ TMED2 DCTN3 ARIH1 RPS27L COQ10B PER1 RGCC TSTD1 ADIRF SAR1B SPAG9 MYL12B SNRPN RUVBL2 SAT1 VDAC3 RPS21 EEF1D HAX1 EFEMP1 NRIP1 SESN3 RRAS CCPG1 MZT2A PSMB3 CSKMT MTHFD2 KDELR2 ATP5PD UQCRH RNASE1 CHCHD6 GIPC1 LMAN2 YPEL3 RPS11 RPL17 KIDINS220 RPL7 HSP90AA1 BOLA3 HNRNPA3 SF3B5 PPP3CA

Column: 41421_2022_459_MOESM19_ESM.xlsx-Sheet1-Unnamed_87
Caption: reflected common expression programs that varied within multiple samples (Fig. 4a and Supplementary Table **S9**)  Supplemental Tab S9
Genes (55): UQCRH RABAC1 TGFB1 RPS27L ATP6V0E1 YBX1 EIF4A1 EIF3L YWHAQ ITGB1 QKI FAU CALU HAPLN3 CCNT2 ATP6V1F SLC39A7 RPL15 EEF1D APOD CHID1 S100A11 IL6ST MGAT5 EIF5A GTF2I YPEL3 NDUFA5 SRSF3 DDX3X SRSF2 CCNL1 PAWR LDHB SF1 CDC42BPA UBE2H MYL12A RND3 SHC1 ZFP36L2 FBXO2 ETS2 COX6B1 SPATS2L CBX3 ARID1B MGST3 ATP5MJ RPL28 RHOC MTCH1 SREK1 TSPAN13 PPIB

Column: 41421_2022_459_MOESM19_ESM.xlsx-Sheet1-Unnamed_88
Caption: reflected common expression programs that varied within multiple samples (Fig. 4a and Supplementary Table **S9**)  Supplemental Tab S9
Genes (58): NANS TM4SF1 CNIH4 MIEN1 GUK1 CALM2 ISG15 RSL1D1 BRI3 APOL1 EIF3L KRTCAP2 HNRNPA3 PLAC9 MRPL51 SERINC1 NDUFB2 SERTAD1 PHLDA2 ANXA4 TUBA1B ZFAND5 SNCG PDIA3 RHOA ID1 COXFA4 ANXA2 PPP1R10 SEPTIN7 TTC14 RBM39 RPL37A GPX4 TRIL N4BP2L2 GADD45B C12orf75 EIF3E PKM TOMM20 VDAC3 TUBB2A NDUFB3 MKNK2 EEF1D NSA2 CHMP4B AKAP13 CD164 ZRANB2 ACTR2 PABPN1 AUP1 SQSTM1 ANAPC11 MCL1 TMEM100

Column: 41421_2022_459_MOESM19_ESM.xlsx-Sheet1-Unnamed_89
Caption: reflected common expression programs that varied within multiple samples (Fig. 4a and Supplementary Table **S9**)  Supplemental Tab S9
Genes (57): TUBB2A CBX3 SDF2 STON1-GTF2A1L CAVIN2 H1-2 UGP2 PPP1R15A PDLIM1 ITGA10 HACD3 SHC1 SLC25A37 AKAP12 EIF3E ZFAND5 PABPN1 RPLP1 PFDN5 SLC20A1 GAK CD74 CD59 CEBPB IFT22 COL6A3 HOPX RPS19 BTG1 ACAA1 PHLDA1 TUBA1C PPT1 TMED9 ITGB1 VEGFA ATP5MC2 NBDY AUP1 PHPT1 NPC2 CTSL SAT1 GUK1 RPA3 RTF2 TBCA FBXO32 CRIM1 COX7A2 SKP1 RSRP1 NUCB1 HSPG2 HNRNPA2B1 SMARCA1 CTSC

Column: 41421_2022_459_MOESM19_ESM.xlsx-Sheet1-Unnamed_90
Caption: reflected common expression programs that varied within multiple samples (Fig. 4a and Supplementary Table **S9**)  Supplemental Tab S9
Genes (54): CBX4 UQCR10 MRPS21 TALDO1 SRGN SNRPG CALM2 PFDN5 BOD1L1 DDX5 QSOX1 COPS9 HERPUD1 CLTB PLD3 TMEM163 UBC TEX264 COX7A2L CCDC88A YBX1 TSPO RNASEH2C CKLF CD55 SNRPF GTF3C6 FAU TBCA NR4A1 ARL5A RNF115 BRD2 PODNL1 TAPBP SPG7 RPL36A SEM1 ARPC1B P4HA1 TPM3 HP1BP3 CHD2 ANP32E VIM NDUFS6 H3-3B DAD1 DDX46 SLC39A7 LAPTM4A RPL14 ARL4A RBM39

Column: 41421_2022_459_MOESM19_ESM.xlsx-Sheet1-Unnamed_91
Caption: reflected common expression programs that varied within multiple samples (Fig. 4a and Supplementary Table **S9**)  Supplemental Tab S9
Genes (57): CALCOCO1 PSMC3 CCPG1 EMC7 RPLP2 NME4 ACTG1 ABI3BP SCP2 KDELR3 PCMT1 CD24 WDR43 RPL38 EIF3H UBB EEF1D NR4A2 LRP1 REEP5 ID2 FGF1 ARL6IP1 MRPS33 TMA7 NDUFA7 TARBP1 CDC42EP3 SLIRP RPLP1 RARRES1 LRRFIP1 ACAA1 MYL12A TCEAL8 RBPMS NDUFA11 TANC1 PCBD1 GPRC5A TSPAN4 UBA52 HNRNPA1 SELENOP ITM2B EZR RARRES2 ZKSCAN1 CCDC85B PIGT AP2M1 C1QTNF3 PSMA7 AP2B1 CCN1 CHST3 VAT1

Column: 41421_2022_459_MOESM19_ESM.xlsx-Sheet1-Unnamed_92
Caption: reflected common expression programs that varied within multiple samples (Fig. 4a and Supplementary Table **S9**)  Supplemental Tab S9
Genes (56): SLC25A25 MRPS34 ANXA5 PPIC UQCRB UQCRH SRSF6 CDH11 HSPB1 GPBP1 ARIH1 VAMP8 HLA-A ESYT2 DNAJB4 GADD45GIP1 EIF3H DUSP1 PHLDA3 SESN3 DYNC1LI2 TIMP1 GAS6 TP53I3 STOM CLIC4 PPIA TOMM20 MYL12B MAT2A PSMB3 MT1G EIF4B MORF4L1 AFDN EPHX1 DNAJB6 CLIC1 RND3 BRD2 RER1 TAF7 DCUN1D3 POLR2L CBX1 AHNAK RPL27A ARL2 TLE5 RAB5C GSTO1 SLC4A11 EVA1B S100A2 SELENOH CD46

Column: 41421_2022_459_MOESM19_ESM.xlsx-Sheet1-Unnamed_93
Caption: reflected common expression programs that varied within multiple samples (Fig. 4a and Supplementary Table **S9**)  Supplemental Tab S9
Genes (56): NAMPT RAPH1 UBA52 ARL6IP1 TM4SF1 RPL38 SMOC2 CD81 EIF4G2 BANF1 SRA1 AGA DNAJA1 RPS17 GGNBP2 BRI3 PIM3 CFL1 TLE5 AP2S1 FABP5 RPS26 SQSTM1 ATP5MJ MSN KIF5B SEC31A UQCRB ANG LBH SCN1B CBX1 COL9A3 UBE2G2 CFH CIAO2B TXN C6orf62 TARBP1 RHOD APOD NPM1 PRDX4 CANX SLK RPL28 IRS2 SPP1 DNAJC1 ERP29 CHMP5 DAP NOP10 EIF4A1 TIMCC SIL1

Column: 41421_2022_459_MOESM19_ESM.xlsx-Sheet1-Unnamed_94
Caption: reflected common expression programs that varied within multiple samples (Fig. 4a and Supplementary Table **S9**)  Supplemental Tab S9
Genes (57): CBX1 TPM4 BCAP29 SLC25A6 ATP6V1F PLD3 CYBA CLINT1 ITM2B HCFC1R1 HSPB1 HMGB1 TPM1 ELOB SRP9 EXOC1L ACTR3 HNRNPA1 ATP6V0A1 RPS19 RBBP6 NDUFS6 PLK2 PPIB PPP1R10 PHPT1 TM2D2 OAZ1 RBM25 RAD21 BRI3 NDUFAB1 MED13L COPS9 UQCRB CIRBP BAX TIMP3 TNFRSF10B ISOC2 TCP1 EIF3F MYL9 EIF4G2 MACF1 IFI6 SELENOM H1-10 ACTG1 ATP1A1 SERPINB1 TRAPPC1 PPP1R12B FAM20C NDUFA13 ENO1 LIMS1

Column: 41421_2022_459_MOESM19_ESM.xlsx-Sheet1-Unnamed_95
Caption: reflected common expression programs that varied within multiple samples (Fig. 4a and Supplementary Table **S9**)  Supplemental Tab S9
Genes (54): CHMP5 COX7C IRF2BP2 RSRC2 LY96 STAT3 TPM2 CWC15 THY1 TSTD1 POLR2J PIGT ATP1A1 NDUFS6 TSPO PLK3 TSPAN3 P4HTM ODC1 DPY30 ANXA1 MAP3K8 JMJD1C SLC25A37 HMGN1 RPL21 SUGP2 EIF5B C12orf57 SPATS2L KIAA1217 MRPL20 NPC2 PPIB ATP5MC2 PLP2 PDCD5 PKM SAT1 PMP22 RPL13A FLNA ANG NUCB2 ATP6V1C1 CEBPB CSNK1A1 HNRNPA3 RAB13 PLPP5 CCT6A PPP1R14B TPT1 HSPE1

Column: 41421_2022_459_MOESM19_ESM.xlsx-Sheet1-Unnamed_96
Caption: reflected common expression programs that varied within multiple samples (Fig. 4a and Supplementary Table **S9**)  Supplemental Tab S9
Genes (56): RPL27 NUMBL SQSTM1 EIF3F ATP6V1F ARPC3 CEBPB SRM TMEM147 H1-0 HSP90AA1 COMMD6 H3-3A NAMPT CRIM1 KLF9 RND3 HINT1 SELENOH EMC3 ADRM1 AAMDC GAPDH SRSF10 PCNX4 PPIB HNRNPA3 ATOX1 ATRX TLE3 COX7A1 DDIT3 POLR2L COL6A3 UCHL1 TM9SF2 TCEA1 S100A6 BEX4 NDUFA3 NDUFS6 AKAP12 PMP22 RPL35A UBE2G2 TOMM20 COX7C MZT2B SUMO1 CST3 NENF PRNP ZNF638 SLC20A1 UFC1 PABPC4

Column: 41421_2022_459_MOESM19_ESM.xlsx-Sheet1-Unnamed_97
Caption: reflected common expression programs that varied within multiple samples (Fig. 4a and Supplementary Table **S9**)  Supplemental Tab S9
Genes (55): NDUFA1 CLU RRBP1 NDUFB10 FUS BTF3 RPL36A NSA2 KCNMB4 MAP1LC3B SERTAD1 UQCRB ORMDL2 SERPINE2 SUMO2 OAZ1 ASPH SMS COL9A3 RPL35 IL6ST CLIP1 TMF1 BAD MICOS13 SKA2 EIF4A2 QKI ATP13A3 MRPL33 DSTN LRP1 CTSZ NBDY TMEM230 C1orf198 MIF RPL4 RNMT HINT1 COX14 RNASE4 ORMDL1 ATXN2 PTPRD IRF3 ROCK2 ANAPC11 TM4SF1 FDXR APH1A UQCR11 SRI PYGL TUBB4B

Column: 41421_2022_459_MOESM19_ESM.xlsx-Sheet1-Unnamed_98
Caption: reflected common expression programs that varied within multiple samples (Fig. 4a and Supplementary Table **S9**)  Supplemental Tab S9
Genes (53): SEM1 TECR TRIOBP CANX DDX46 CCNI C5orf15 NDUFA13 PTPRF ZNF280D FLNA MRPL14 ZCRB1 LPCAT1 CIB1 ARL4A COX7A2 SFPQ HSPB8 TUBB2A SEC11A RHEB SFT2D1 RPLP1 SPG7 HERPUD1 TMEM205 TAF10 HNRNPA1 DUSP4 HPCAL4 SIVA1 SNX7 HDDC2 MT1E USP31 CD151 HNRNPK COX17 GAS1 SRPRB RNF213 PGAM1 RPL36AL IRF1 ELF2 DLGAP4 MAP1LC3B ATP5MC3 RPS21 ADAMTS7 POLR2J LSM5

Column: 41421_2022_459_MOESM19_ESM.xlsx-Sheet1-Unnamed_99
Caption: reflected common expression programs that varied within multiple samples (Fig. 4a and Supplementary Table **S9**)  Supplemental Tab S9
Genes (54): H2AZ1 NDUFV3 ATP5ME GOLM1 IGFBP6 TM7SF3 DOCK5 NCAM1 C11orf58 SLC25A3 SDF4 TUBA1B ATP5MC2 CYBA SNRPG VMP1 S100A16 MAP4K4 CDV3 AKAP12 SESN3 TBCA XPO1 MIA HACD3 CPQ RPL29 PRDX1 EIF5A PNRC1 KDELR2 ZNHIT1 NEDD9 ANP32B EEF2 SUN1 BTF3 ELOB PSME4 LAP3 SPG21 KRT19 PTMA COMMD6 HSPA8 DDRGK1 ARHGDIA GNB2 MLF2 NARF UBE2I PPFIBP1 DYNC1LI2 TMSB10

Column: 41421_2022_459_MOESM19_ESM.xlsx-Sheet1-Unnamed_100
Caption: reflected common expression programs that varied within multiple samples (Fig. 4a and Supplementary Table **S9**)  Supplemental Tab S9
Genes (55): GOLGB1 RBM33 RCN3 PDCD5 PCSK7 COL1A1 COX4I1 MT2A C11orf96 MRPL14 SCARB2 ARPC1B AP2B1 NOP53 TOMM7 OGA SDF2 CHID1 SAMD4B MAT2A PPA1 DDX5 EEF2 ITM2B ATP5F1C AUP1 TMEM160 ALKBH7 MRPS21 PSMA2 ARPC3 NUFIP2 CD63 EIF3L PFDN4 DYNLRB1 CHD4 NME4 MBNL1 NAMPT CA12 ATP5PD ATG101 MZT2B SLC25A6 SET RPL22 SNF8 TNFRSF1A PPDPF ABI2 TOMM20 SNRPB SREK1 NDUFB1

Column: 41421_2022_459_MOESM19_ESM.xlsx-Sheet1-Unnamed_101
Caption: reflected common expression programs that varied within multiple samples (Fig. 4a and Supplementary Table **S9**)  Supplemental Tab S9
Genes (58): RPL27A TMEM50B ATP5MG NDUFA1 NDUFA2 HSPA8 ELOC RBX1 C12orf57 RPS19 CRLS1 LENG8 KRR1 ARGLU1 YBX1 SNAI2 SUB1 FAM133B DSTN UACA IGF2R HNRNPU SRSF2 ATP5PD RHOB SOX6 BRK1 BOLA3 MZT2B SOX9 CFL1 PTMS PABPC1 PGRMC2 PHLDA2 CEBPZ TSPO STOM SRRM2 SLC2A1 CALU CANX CD81 SLC25A6 SDC4 CHEK2 HNRNPA1 PRDX6 CIAO2B RNF181 ZNF706 SND1 COX20 UQCR10 CCNG1 RCN3 BRD9 NUCB1

Column: 41421_2022_459_MOESM19_ESM.xlsx-Sheet1-Unnamed_102
Caption: reflected common expression programs that varied within multiple samples (Fig. 4a and Supplementary Table **S9**)  Supplemental Tab S9
Genes (58): CSNK1E ENY2 KRT10 HSPA8 TMEM258 ZNF292 TRIB1 RPS20 COX14 CMPK1 TXNIP OCIAD1 NHERF2 PSMB3 ICAM1 GTF2I TOMM7 ITGA5 HPS4 CD9 ATP5ME FABP5 TAX1BP1 HNRNPA1 SORBS2 SF1 RIPK4 ARHGDIA CBR1 FAM133B TMSB4X LAMP1 HM13 RPL32 C3 KPNB1 SKP1 RNF130 CHD4 RIF1 C12orf75 NDUFA3 EIF3L CHCHD2 UAP1 SLC2A4RG GAPDH COA1 EWSR1 JPT1 NPM1 NDUFS6 HSBP1 IL13RA1 NDUFA11 PERP VAMP8 FBXO32
